Paper: PMC12304387
Source: Rummagene, which extracts columns of genes from supplementary tables. Genes are given as human symbols even where the study used another organism, and not in the table's order.

Column: 12672_2025_3259_MOESM1_ESM.xlsx-Supplementary_Table_2-Supplementary_Table_2_108_up-regulated_genes_in_the_DEGs
Genes (142): FERMT1 CAPG MCUB HLA-DRA PTTG1 CD163 DLL3 RNASE2 UBE2C SRPX2 LTF IL13RA2 ATCAY FCGBP MAOB SFRP2 GFRA1 COL4A1 LGALS1 CA3 RTP5 SNAP91 TNFRSF12A SMOC1 MGP S100A9 LGALS3 USH1C CSDC2 SHD PLAT AQP1 SAA1 S100A4 MEOX2 GPR17 APOL4 ADM STEAP3 CLIC1 EMILIN3 CXCL10 PDPN HLA-DPA1 TAGLN2 FABP5 RBP1 SELL CPLX2 ANXA1 PLA2G2A G0S2 PLAU SPP1 HLA-DRB1 NOG COL5A2 ALDOC RARRES2 TMEM100 TMT1B COL1A2 SH3GL2 POSTN GNG12 COL6A2 CHGA TNFAIP6 FMOD IGFBP2 PDLIM1 DSCAML1 NNMT TUBA1C SERPINE1 SPHKAP SPOCD1 EMP3 COL1A1 CHI3L2 PTX3 IGFBP3 MMD2 COL3A1 PLP2 ALOX5AP BIRC5 C1R PSRC1 CCNB1 ETNPPL CHI3L1 KCNJ11 PRLHR MSN ELFN2 PDLIM4 SEC61G INA CRTAC1 PHYHIPL GABBR1 KCNIP2 MOXD1 CDC20 SERPING1 CHGB ASIC4 COL4A2 TNR HPSE2 VIM OCIAD2 DIRAS3 MYBL2 ANXA2 SERPINH1 AEBP1 ZDHHC22 CD74 RGS16 MMP9 GALNT13 SOX8 RASL10A FCGR3A JPH3 LDHA S100A11 RAB34 SCG3 SOCS3 BMP2 HLA-DPB1 SEZ6L SERPINA1 TIMP1 NSG2 DAAM2 TMSB10 LUZP2 TRIM67
